Source: Rummagene, which extracts columns of genes from supplementary tables. Genes are given as human symbols even where the study used another organism, and not in the table's order.

Genes (2480): A4GNT, AACS, AASDH, AASS, AATF, ABCA12, ABCA3, ABCB11, ABCB8, ABCB9, ABCC10, ABCC4, ABCC8, ABCG5, ABHD11, ABHD4, ABLIM2, ABRA, ABRAXAS1, ACAD10, ACAD9, ACAN, ACBD4, ACD, ACE2, ACHE, ACKR2, ACKR3, ACOX2, ACP1, ACR, ACRBP, ACSBG1, ACSBG2, ACSF2, ACSF3, ACSL3, ACVRL1, ADAD1, ADAD2, ADAM32, ADAM8, ADAMTS1, ADAMTS14, ADAMTS19, ADAMTS20, ADAP1, ADAR, ADARB1, ADAT2, ADCK5, ADCY10, ADCY2, ADD3, ADGRD1, ADGRE1, ADGRF5, ADGRG2, ADGRG3, ADGRG5, ADIPOQ, ADORA2A, ADPRM, ADRA1D, ADRB2, AFAP1, AFF3, AFM, AFMID, AFTPH, AGAP2, AGER, AGMO, AGPAT4, AGRN, AIFM2, AK5, AK8, AKAP1, AKAP10, AKAP11, AKAP12, AKAP13, AKAP6, AKAP9, AKIP1, AKIRIN1, AKNA, ALAS1, ALB, ALDH5A1, ALG11, ALG12, ALG14, ALG2, ALPK2, ALPL, AMER1, AMPH, AMT, ANGEL2, ANK1, ANKFY1, ANKIB1, ANKLE2, ANKRD10, ANKRD11, ANKRD12, ANKRD24, ANKRD33B, ANKRD35, ANPEP, ANXA7, AOPEP, AP1G2, AP3D1, AP4M1, AP5Z1, APBA2, APBA3, APLF, APLP1, APOB, APOBEC1, APOBEC2, APOE, AQP5, AR, ARAP1, ARAP3, ARFGAP1, ARHGAP18, ARHGAP20, ARHGAP22, ARHGAP25, ARHGAP30, ARHGAP31, ARHGAP32, ARHGAP36, ARHGAP45, ARHGAP9, ARHGEF10, ARHGEF10L, ARHGEF15, ARHGEF16, ARHGEF17, ARHGEF19, ARHGEF37, ARID4B, ARID5A, ARID5B, ARMC3, ARMC7, ARRDC1, ARRDC5, ARSG, ART1, ART3, ART4, ARV1, ARVCF, ASAP1, ASAP2, ASB16, ASNS, ASPG, ASPH, ASXL1, ASXL2, ASXL3, ASZ1, ATAD2, ATAD5, ATF4, ATF7IP, ATF7IP2, ATL3, ATM, ATP10B, ATP12A, ATP13A2, ATP4B, ATP5PB, ATP6V0A2, ATP7A, ATP7B, ATRN, ATXN7L1, AUH, AUTS2, AVL9, AVPR1A, AXDND1, AXIN1, B3GALT5, B4GALNT3, B4GALT1, B4GALT3, BACH1, BACH2, BAD, BAG5, BAIAP2L1, BASP1, BBOF1, BCAP29, BCAS1, BCCIP, BCHE, BCL2L11, BCL6, BCL7A, BCO1, BCS1L, BDP1, BEND7, BEST2, BFSP1, BHLHE40, BICDL2, BIN2, BLM, BLNK, BMAL2, BMP1, BMP2K, BMPER, BNC1, BNIP5, BOC, BOD1L1, BPI, BPIFB1, BPTF, BRD1, BRICD5, BRIX1, BSN, BST1, BTBD16, BTC, BTN1A1, BTNL9, BUB1, BYSL, C10orf105, C10orf71, C10orf90, C11orf24, C11orf42, C14orf39, C16orf46, C16orf54, C16orf96, C19orf38, C19orf44, C1QB, C1RL, C1orf141, C1orf159, C1orf185, C1orf210, C1orf50, C1orf94, C20orf96, C2CD2, C2CD2L, C2CD3, C3orf52, C4BPA, C5, C5orf15, C6orf132, C6orf163, C6orf58, C7, C7orf57, C8B, C8orf34, C9, C9orf152, CA9, CABIN1, CACNA1F, CACNA1G, CACNA1I, CACNB2, CACTIN, CAD, CADM2, CAGE1, CALCOCO2, CALCR, CALR3, CAMSAP1, CAMSAP3, CAPN10, CARD11, CARD14, CARMIL2, CARNS1, CARS2, CASP2, CASP6, CASP8, CASP8AP2, CASP9, CASR, CASS4, CATSPER3, CATSPER4, CBARP, CBLIF, CBX8, CC2D2A, CCBE1, CCDC110, CCDC122, CCDC125, CCDC141, CCDC152, CCDC154, CCDC172, CCDC175, CCDC178, CCDC181, CCDC183, CCDC22, CCDC27, CCDC30, CCDC40, CCDC42, CCDC59, CCDC60, CCDC66, CCDC68, CCDC73, CCDC77, CCDC78, CCDC80, CCDC83, CCDC88A, CCDC88B, CCDC89, CCDC92, CCDC93, CCL1, CCN5, CCNA2, CCNF, CCR7, CD101, CD109, CD151, CD163, CD164, CD180, CD19, CD2, CD22, CD244, CD248, CD2AP, CD300LG, CD34, CD37, CD38, CD3D, CD3G, CD44, CD47, CD5, CD6, CD79B, CD83, CD84, CD93, CDC42BPB, CDC42BPG, CDCA2, CDCA5, CDCP1, CDH1, CDH16, CDH17, CDHR1, CDHR2, CDHR3, CDHR4, CDK12, CDK5RAP2, CDK7, CDKL3, CDRT4, CEBPZ, CEND1, CENPC, CENPE, CENPM, CENPU, CENPX, CEP104, CEP126, CEP128, CEP131, CEP162, CEP20, CEP250, CEP290, CEP43, CEP55, CEP70, CEP78, CEP85L, CEP89, CERS4, CES5A, CFAP100, CFAP36, CFAP44, CFAP53, CFAP61, CFAP65, CFAP70, CFTR, CGN, CHAT, CHCHD6, CHD1L, CHD6, CHDH, CHID1, CHM, CHODL, CHORDC1, CHRNA2, CHRNE, CHST8, CHTF18, CIDEA, CILK1, CIMAP1D, CIMAP2, CIMIP1, CIMIP4, CKAP2L, CKAP5, CLCN6, CLDN20, CLDN4, CLEC1B, CLEC4F, CLGN, CLIP4, CLMN, CLPB, CLPS, CLPTM1, CMA1, CMKLR1, CMSS1, CNBD2, CNKSR1, CNNM3, CNOT12, CNTFR, CNTN2, COBL, COG1, COG4, COIL, COL10A1, COL15A1, COL17A1, COL18A1, COL1A2, COL20A1, COL22A1, COL24A1, COL27A1, COL3A1, COL4A2, COL4A4, COL4A5, COL4A6, COL6A6, COL7A1, COL8A2, COL9A1, COL9A3, COQ6, CORO2A, CP, CPA6, CPAP, CPSF1, CPT1A, CPXM1, CPZ, CRACDL, CRACR2A, CRACR2B, CRAMP1, CRAT, CREBBP, CREBZF, CREG1, CRH, CRHR2, CRISP1, CROCC, CROT, CRYBG2, CRYBG3, CSF1, CSF1R, CSRNP1, CST6, CTBP2, CTC1, CTCFL, CTDP1, CTH, CTNS, CTPS1, CTRC, CTSF, CTSH, CTSO, CTSW, CTSZ, CUL4A, CUL7, CXCL16, CXCL17, CXCR3, CYB5R1, CYBA, CYC1, CYP11A1, CYP17A1, CYP1A1, CYP27A1, CYP2R1, CYP4V2, CYP7A1, CYP7B1, CYTIP, DAB2, DACT2, DAGLB, DAXX, DBX2, DCAF6, DCAKD, DCHS1, DCHS2, DCK, DCLRE1A, DCLRE1C, DCP1B, DDX20, DDX21, DDX24, DDX54, DDX60, DEAF1, DEF6, DEF8, DEK, DEMA1, DENND1A, DENND1C, DENND3, DENND4A, DES, DFFA, DHODH, DHRS7C, DHX33, DHX37, DIDO1, DIPK1C, DIS3L2, DISP1, DISP3, DKKL1, DLEC1, DLGAP4, DLGAP5, DMBT1, DMP1, DMXL1, DNA2, DNAAF11, DNAAF5, DNAAF8, DNAJA3, DNAJC15, DNAL1, DNASE1, DNASE1L3, DNER, DNMBP, DNTTIP2, DOK1, DOK2, DOK7, DOP1B, DPAGT1, DPCD, DPH1, DPP4, DQX1, DRAXIN, DRC11, DRC3, DRC4, DRC5, DRC7, DSC2, DSC3, DSCC1, DSEL, DSG2, DSG3, DSP, DTNBP1, DUOX2, DUSP10, DYNC2I1, DZIP3, E2F7, E2F8, EAF2, EARS2, ECE1, ECHDC1, ECHS1, ECM1, ECSIT, EDAR, EDRF1, EFCAB5, EFCAB6, EFS, EGFL8, EGFLAM, EGFR, EGR2, EHBP1, EHMT2, EIF2AK2, EIF2B4, EIF3F, EIF4G3, ELAC2, ELANE, ELAPOR1, ELF3, ELL, ELP2, ELP4, ELP6, EMCN, EME1, EMILIN2, EMILIN3, EML1, EMP1, EMP2, ENDOU, ENPEP, ENPP3, ENTHD1, ENTPD5, ENTR1, ENTREP2, EOMES, EP300, EPAS1, EPB41L2, EPB41L3, EPB41L4B, EPB41L5, EPC1, EPG5, EPHA1, EPHX1, EPS8L1, EPS8L3, ERAL1, ERAP1, ERI2, ERICH3, ERICH6, ERMARD, ERMP1, ERP27, ESCO2, ESPL1, ESR1, ETAA1, ETNPPL, ETS1, EVC, EVPL, EXTL1, F10, F13A1, F2, F2RL1, F3, F5, F8, FAAP100, FAH, FAM107B, FAM120B, FAM124A, FAM124B, FAM135A, FAM135B, FAM13A, FAM161A, FAM174B, FAM193A, FAM194C, FAM216A, FAM217B, FAM221A, FAM222A, FAM234B, FAM3D, FAM89B, FAM91A1, FAN1, FANCA, FANCC, FANCD2, FANCM, FASTKD2, FASTKD4, FAT2, FAT4, FAXDC2, FBF1, FBH1, FBXO34, FBXO43, FBXO5, FBXO6, FBXW5, FBXW8, FCER1A, FCHSD1, FCMR, FCRLA, FCRLB, FDFT1, FDXR, FECH, FER1L6, FGB, FGD3, FGD5, FGD6, FGF19, FGFR4, FGFRL1, FGG, FH, FHAD1, FHL5, FHOD1, FIGLA, FIRRM, FKBP15, FLII, FLT1, FLT3, FLVCR2, FMN1, FMO2, FMO3, FNBP4, FNDC1, FNDC3A, FNDC7, FNDC8, FOCAD, FOS, FOXJ1, FOXN2, FOXN4, FOXRED1, FOXRED2, FRA10AC1, FRAS1, FREM1, FREM2, FRMD5, FRMPD1, FSAF1, FSCN3, FUS, FXYD3, FYB1, FYCO1, G2E3, GAA, GAB2, GABRQ, GAK, GALC, GALNT14, GALNT15, GALNT5, GALNTL5, GALR1, GANAB, GARIN2, GARIN3, GARNL3, GARS1, GAS2L1, GAS2L2, GASK1A, GATAD2A, GBE1, GC, GCC2, GCH1, GCLC, GCM1, GCNT3, GDF15, GDF2, GDPD5, GGA1, GGA3, GIGYF1, GIN1, GINS3, GIPC2, GIT1, GJA8, GK5, GLB1, GLB1L2, GLE1, GLI2, GLI3, GLRX, GLRX3, GLT1D1, GLTPD2, GM2A, GMNC, GNAS, GOLGA3, GOLGA4, GOLGA5, GOLGB1, GOLM2, GP2, GPA33, GPAT2, GPATCH1, GPATCH4, GPBP1L1, GPC1, GPC4, GPD2, GPLD1, GPNMB, GPR107, GPR137C, GPR149, GPR151, GPR156, GPR161, GPR162, GPR17, GPR18, GPR31, GPR39, GPR50, GPR55, GPR82, GPRC5C, GPRIN1, GPRIN3, GRAMD1B, GRHL3, GRID2IP, GRIK4, GRIN2C, GRIN3A, GRK6, GRM4, GRM6, GRP, GSAP, GSDMD, GSE1, GSTT4, GTF2IRD1, GTF3A, GTF3C1, GTPBP8, GUCA1A, GUCA2B, GUCY2C, GUSB, GZMA, H1-8, HADHA, HAPLN1, HAPLN2, HASPIN, HAUS1, HAUS5, HAVCR2, HCLS1, HDAC4, HDAC6, HDDC2, HDLBP, HEATR5A, HEATR6, HEBP2, HECW1, HEG1, HELB, HELZ, HENMT1, HEPHL1, HERPUD1, HFE, HFM1, HGSNAT, HIPK4, HIVEP2, HJURP, HKDC1, HLCS, HNRNPUL1, HPGD, HPS1, HPS4, HR, HRC, HSD17B1, HSD17B13, HSD17B7, HSD3B7, HSPG2, HTATSF1, HTR3B, HTR7, HTT, HUWE1, HYAL1, HYLS1, HYOU1, IBA57, IBSP, IBTK, ICE1, ICE2, IDH2, IDO2, IFIH1, IFNB1, IFT54, IGF2R, IGFBP6, IGSF10, IGSF5, IGSF6, IGSF8, IGSF9, IGSF9B, IHO1, IKBKB, IKBKE, IKZF1, IL10, IL12RB2, IL13RA1, IL15RA, IL17RA, IL17RC, IL17RD, IL19, IL1A, IL1B, IL1R1, IL21R, IL24, IL27RA, IL2RB, IL33, IL33R, IL36RN, IL4I1, IL5RA, IL6R, IL7, ILDR1, IMMP1L, IMMT, IMPA1, IMPA2, IMPG1, INCA1, INCENP, ING5, INHA, INPP5A, INPP5E, INPP5J, INPP5K, INSM2, INSYN2A, INSYN2B, INTS1, IP6K3, IQCE, IQCF1, IQCH, IQCN, IQGAP1, IQGAP2, IQGAP3, IQSEC3, IRAG1, IRAK1, IRAK2, IRAK4, IRF9, ISG20, IST1, ITFG1, ITGA2B, ITGA5, ITGA7, ITGAE, ITIH1, ITIH4, ITIH5, ITPKB, ITPKC, ITPRIPL1, ITSN2, IYD, IZUMO3, JAK2, JARID2, JCAD, JPH3, KANK1, KANK3, KANSL1L, KARS1, KASH5, KCNA1, KCNA6, KCNAB1, KCNG1, KCNG4, KCNH3, KCNU1, KDM2B, KDM4B, KDM8, KDSR, KERA, KIAA0319L, KIAA0408, KIAA0586, KIAA0753, KIAA1210, KIAA1328, KIAA1549, KIAA1614, KIAA1671, KIAA1755, KIAA1958, KIF11, KIF15, KIF17, KIF18A, KIF24, KIF27, KIF6, KIRREL1, KIZ, KLF17, KLF4, KLHDC4, KLHDC7A, KLHDC9, KLHL1, KLHL35, KLHL42, KLK5, KMT2C, KMT5B, KNDC1, KNL1, KPNA7, KRI1, KRT13, KRT15, KRT17, KRT19, KRT36, KRT78, KRT80, KXD1, KY, KYAT1, L3MBTL3, LAD1, LAG3, LAMA1, LAMA2, LAMC3, LAMP2, LAMP5, LANCL1, LAT, LATS2, LCA5, LCK, LCT, LCTL, LDB3, LDLR, LDLRAP1, LEMD2, LEMD3, LEPR, LETMD1, LGALS12, LGALS3BP, LGI4, LGMN, LGSN, LHX5, LIFR, LIMA1, LINGO4, LIPA, LIPC, LIPH, LIPK, LMNTD1, LMO7, LMOD3, LMTK2, LNX1, LONRF3, LPAR2, LPCAT1, LPIN1, LPIN3, LPO, LPP, LPXN, LRBA, LRG1, LRGUK, LRIT2, LRP1, LRPAP1, LRRC14B, LRRC15, LRRC25, LRRC34, LRRC45, LRRC47, LRRC59, LRRC63, LRRC66, LRRC8E, LRRCC1, LRRFIP1, LRRIQ4, LRRN4, LRSAM1, LSG1, LSM14B, LSS, LTB, LTBP2, LTBR, LTF, LY6H, LYAR, LYL1, LYPD3, LYPD4, LYPLAL1, LYZL4, MAB21L3, MAGEB18, MAGED1, MAGED2, MAGI3, MAJIN, MAMDC4, MAML2, MAMLD1, MAN2C1, MANSC1, MANSC4, MAOA, MAP1A, MAP1B, MAP1S, MAP3K14, MAP3K20, MAP3K4, MAP3K5, MAP4K5, MAP7, MAP7D3, MAPK8IP2, MAPK8IP3, MAPKBP1, MAPT, MARCHF10, MARCHF4, MASP2, MAST1, MAST4, MASTL, MATCAP1, MATN3, MAVS, MB, MBD1, MBD3, MBD4, MBD6, MBLAC2, MBOAT2, MCC, MCM10, MCM8, MCM9, MCOLN3, MCPH1, MCRIP2, MCTP2, MDC1, MDFIC, MDH1B, MDM4, MEAK7, MED12, MED8, MEFV, MEGF6, MEI1, MELTF, MERTK, METTL15, METTL22, MEX3C, MFAP5, MFGE8, MGAT4B, MGME1, MIA3, MICU3, MIDN, MIEF2, MIEN1, MIMS2, MINAR1, MIS18BP1, MISP, MITD1, MKI67, MLC1, MLH3, MLIP, MLLT10, MLPH, MLXIP, MLXIPL, MMAA, MME, MMP2, MMP27, MMP8, MMRN1, MMRN2, MNAT1, MNMIP1, MOB2, MOCOS, MOK, MOV10, MOV10L1, MPG, MPL, MPP7, MRE11, MREG, MRI1, MRM2, MRM3, MRNIP, MROH2B, MRPL17, MRPL3, MRPL47, MRPL51, MRPS2, MRPS30, MRPS31, MRPS5, MRTFB, MS4A1, MS4A2, MSANTD2, MSH2, MSH4, MSH6, MSR1, MTARC2, MTBP, MTCL1, MTERF2, MTG2, MTHFD1L, MTIF3, MTMR4, MTNAP1, MTTP, MUC15, MUC20, MVP, MYBBP1A, MYBL2, MYBPC1, MYBPC2, MYCBPAP, MYG1, MYH11, MYL10, MYL3, MYL6B, MYLK, MYLK2, MYLK3, MYO16, MYO18B, MYO1H, MYO5C, MYOM1, MYOM2, MYOM3, MYRF, MYRIP, MYT1, MYT1L, N4BP3, NAA16, NAGPA, NANOS3, NAP1L4, NASP, NBAS, NBEAL1, NBEAL2, NCAPD2, NCAPD3, NCAPH, NCF2, NCKAP5, NCMAP, NCR1, NCSTN, NDC80, NDE1, NDN, NDUFAF4, NDUFB4, NDUFB7, NDUFS2, NDUFS5, NECAP1, NECTIN2, NEDD1, NEDD4, NEFM, NEIL1, NEK4, NELFE, NEMF, NES, NETO1, NFAM1, NFATC1, NFATC2IP, NFE2L1, NFE2L3, NFKBIB, NFX1, NGF, NHEJ1, NHLRC3, NHSL1, NID2, NIF3L1, NIFK, NIN, NIPAL2, NISCH, NLRC3, NLRP5, NME8, NMNAT3, NMRK1, NMUR2, NOBOX, NOC2L, NOC4L, NOCT, NOD1, NOL6, NOL8, NOLC1, NOP14, NOP2, NOTCH2, NOTCH3, NOTCH4, NOTO, NPAS4, NPAT, NPC1, NPHP1, NPHP4, NPHS1, NPY1R, NR2C1, NR4A1, NRAP, NRK, NRROS, NSD2, NSG1, NSMAF, NT5DC2, NT5E, NTPCR, NTRK2, NUBP2, NUDT14, NUDT17, NUDT18, NUDT2, NUMA1, NUP155, NUP210, NUP42, NUP85, NUSAP1, NUTM1, NYAP1, NYAP2, OAF, OCA2, OCLN, ODAD1, ODF2L, ODR4, OFD1, OGFOD1, OGFR, OGN, OIP5, OLFML2B, OLR1, ORAI2, ORC5, OSBPL11, OSBPL2, OSBPL3, OSCP1, OSER1, OSM, OSMR, OSTN, OXSM, P2RX6, P2RY14, P3H1, P3H2, P3H3, PACC1, PACS2, PADI2, PAF1, PAFAH1B3, PAH, PAK1IP1, PALM3, PANX3, PAOX, PAPOLG, PARD3, PARP14, PARP9, PARPBP, PASK, PATJ, PCARE, PCBP4, PCDH12, PCM1, PCNX4, PCOLCE, PCSK1, PCSK4, PDCD1LG2, PDHX, PDILT, PDPN, PDXK, PDZD2, PDZK1IP1, PEG3, PERM1, PEX13, PEX16, PEX2, PEX26, PFAS, PGC, PGCKA1, PGD, PGLYRP2, PGS1, PHEX, PHF19, PHF20L1, PHF3, PHLDB1, PHLDB3, PHLPP2, PHRF1, PIDD1, PIEZO2, PIGQ, PIGR, PIGW, PIK3C2G, PIK3R5, PITPNM1, PITRM1, PIWIL4, PJA1, PKD1, PKHD1, PKHD1L1, PKIB, PKLR, PKMYT1, PKP3, PLA1A, PLA2G10, PLA2G1B, PLA2G2D, PLA2G4D, PLA2G4E, PLA2G4F, PLA2G7, PLAC8, PLAGL1, PLAU, PLAUR, PLB1, PLBD1, PLCB1, PLCZ1, PLEKHA7, PLEKHG2, PLEKHG4, PLEKHG6, PLEKHH1, PLEKHS1, PLIN3, PLK4, PLSCR3, PLSCR4, PLTP, PLVAP, PLXDC1, PLXND1, PM20D2, PMFBP1, PMPCA, PMS1, PNLIP, PNMT, PNN, PNPLA3, PNPLA8, POC5, PODNL1, PODXL, PODXL2, POLD1, POLH, POLK, POLL, POLN, POLR1A, POLRMT, POMC, POMGNT2, POPDC3, POR, PPARGC1A, PPARGC1B, PPIL2, PPIP5K1, PPL, PPM1F, PPM1G, PPP1R13B, PPP1R13L, PPP1R14D, PPP1R15A, PPP1R15B, PPP1R26, PPP1R3A, PPP1R3F, PPP2R3A, PPP6R1, PPP6R2, PPWD1, PRAG1, PRAM1, PRCP, PRDM14, PRDM16, PRF1, PRIMPOL, PRKAG3, PRKAR2A, PRKAR2B, PRKCI, PRKN, PRMT2IP, PRMT9, PROC, PROCA1, PROCR, PROM2, PRP4K, PRR14, PRR14L, PRRC2A, PRRG4, PRRT3, PRSS16, PRSS27, PRSS36, PRSS38, PRSS53, PRSS54, PRSS55, PRTG, PRUNE2, PRXL2C, PSD2, PSMB11, PSMB5, PTCD3, PTCH1, PTCRA, PTGDR, PTGS1, PTHLH, PTK2, PTPDC1, PTPN1, PTPN14, PTPN22, PTPRC, PTPRF, PTPRJ, PTPRN, PTRHD1, PURG, PUS3, PWWP3A, PWWP3B, PXDN, PXMP4, PYGL, QRICH2, QSOX1, R3HCC1, RAB11FIP3, RAB3GAP2, RAB3IP, RAB44, RABL6, RAD1, RAD17, RAD51AP1, RAD51D, RADX, RALGAPA2, RANBP2, RANBP3L, RAPGEF3, RARRES2, RASAL2, RASGRP4, RASIP1, RASL11A, RASSF6, RB1CC1, RBBP8NL, RBKS, RBM19, RBM26, RBM28, RBM38, RBP3, RCSD1, REC8, RECQL5, REEP2, RELCH, RESF1, REV3L, RFX6, RFX7, RGMA, RGS12, RGS18, RGS22, RGS9, RGS9BP, RHBDD1, RIF1, RIMBP2, RIMKLA, RIN1, RIN3, RIOK3, RIOX2, RIPK1, RIPK4, RIPOR1, RITA1, RMDN1, RMDN2, RMDN3, RMI1, RNASEH2C, RNASEL, RNF157, RNF17, RNF186, RNF216, RNF25, RNF32, RNF40, RNH1, RNLS, ROBO4, ROS1, RP1L1, RPA2, RPAP1, RPF1, RPGR, RPGRIP1, RPGRIP1L, RPN1, RPP40, RPS6KC1, RRBP1, RREB1, RRH, RRP12, RRP1B, RSF1, RSPH4A, RTF2, RTKN, RTL9, RTN1, RUBCN, RUBCNL, RUFY4, RUNDC3A, RUSC1, RUSC2, RXFP1, RXFP2, RYR1, S100A9, S100G, S100PBP, S1PR4, SAAL1, SACK1A, SACK1B, SACK1D, SACK1G, SALL3, SAMD14, SAMD7, SAXO1, SAXO4, SAXO6, SBSN, SCAF1, SCAP, SCAPER, SCARA3, SCARF1, SCARF2, SCEL, SCIMP, SCMH1, SCN10A, SCN11A, SCN4A, SCN8A, SCNN1A, SCNN1B, SCNN1G, SCPEP1, SCRN3, SCYL1, SCYL3, SDC1, SDF4, SDHA, SDK1, SDK2, SEBOX, SEC16A, SEC16B, SEC22C, SEC24D, SEC31A, SECISBP2, SEL1L3, SELP, SEMA4A, SEMA4B, SEMA4D, SEMA6A, SEMA7A, SEPTIN10, SERINC2, SERINC3, SERINC5, SERPINA5, SERPINA6, SERPINA7, SERPINB10, SERPINE1, SERPINF2, SERPING1, SERPINH1, SERTAD2, SETD1B, SETD2, SETD5, SETDB2, SETX, SFI1, SFMBT2, SFTPB, SGCD, SGPP2, SGSH, SH2D3C, SH2D4A, SH3BP1, SH3D19, SH3RF2, SHANK2, SHBG, SHCBP1L, SHOC1, SHPRH, SHROOM1, SHROOM2, SHROOM3, SHROOM4, SI, SIDT1, SIDT2, SIGLEC1, SIN3B, SIPA1, SIPA1L2, SIRT2, SKAP1, SKAP2, SKI, SLA2, SLAMF6, SLAMF7, SLAMF8, SLC10A3, SLC10A6, SLC11A2, SLC12A8, SLC13A2, SLC14A2, SLC15A1, SLC15A3, SLC15A4, SLC16A1, SLC16A10, SLC16A14, SLC16A4, SLC16A5, SLC16A6, SLC17A1, SLC19A1, SLC19A2, SLC1A1, SLC20A1, SLC22A14, SLC22A16, SLC24A1, SLC26A11, SLC26A2, SLC29A2, SLC30A1, SLC30A2, SLC30A5, SLC34A1, SLC34A2, SLC35B2, SLC36A1, SLC36A2, SLC36A4, SLC37A2, SLC38A10, SLC39A1, SLC39A4, SLC39A5, SLC40A1, SLC43A1, SLC43A3, SLC44A2, SLC44A4, SLC44A5, SLC45A4, SLC46A1, SLC46A2, SLC4A11, SLC5A10, SLC5A11, SLC5A5, SLC5A8, SLC6A17, SLC6A2, SLC6A20, SLC6A3, SLC75A1, SLC7A1, SLC8B1, SLC9C1, SLCO2B1, SLCO4C1, SLCO5A1, SLF1, SLFNL1, SLIT3, SLK, SLX4, SMARCA1, SMARCAL1, SMC5, SMC6, SMG6, SMPD1, SMTNL1, SMYD1, SMYD4, SNAPC4, SNCAIP, SNPH, SNTA1, SNX15, SNX16, SNX19, SNX20, SNX25, SNX31, SOAT2, SORL1, SP2, SPA17, SPAG17, SPAG5, SPARCL1, SPART, SPATA16, SPATA18, SPATA21, SPATA25, SPATA31G1, SPATA6L, SPATA7, SPATC1, SPATS1, SPDYA, SPEG, SPG11, SPHKAP, SPICE1, SPIDR, SPINDOC, SPINK6, SPINT2, SPMAP2, SPN, SPNS3, SPR, SPRTN, SPTA1, SPTBN2, SPTY2D1, SPZ1, SRBD1, SRPX2, SSH1, SSH3, ST14, ST6GALNAC6, STAB2, STAM2, STAR, STARD7, STAT6, STAU1, STEAP3, STIL, STIM1, STING1, STKLD1, STN1, STOM, STOX1, STPG1, STRA6, STRA8, STRN, STXBP2, STYXL1, STYXL2, SUMF2, SUN1, SUN2, SURF1, SURF2, SURF4, SUSD4, SV2B, SVEP1, SWSAP1, SWT1, SYBU, SYCE2, SYCP2L, SYDE2, SYK, SYNE3, SYNGR2, SYNJ2, SYNM, SYNPO2, SYNRG, SYTL3, SYTL5, TAB1, TAC3, TACC1, TACC2, TACC3, TADA2A, TAF1B, TAF1C, TAF2, TAF3, TAMM41, TANC1, TAPBPL, TARBP1, TBATA, TBC1D1, TBC1D2, TBC1D22A, TBC1D25, TBC1D31, TBC1D9B, TBCD, TBL3, TBX21, TBXA2R, TBXAS1, TBXT, TCERG1L, TCF25, TCF3, TCHP, TCN2, TCOF1, TCTN1, TCTN3, TDO2, TDRD1, TDRD6, TDRD7, TDRD9, TDRP, TEAD4, TECPR1, TECPR2, TEKTIP1, TEKTL1, TELO2, TEP1, TERB2, TERF1, TERF2, TERT, TESK1, TET2, TET3, TEX14, TEX2, TEX264, TFR2, TG, TGFBI, TGFBR3, TGM2, TGM3, THBS4, THEMIS2, THOC3, THPO, THSD7A, TIAM2, TICRR, TIFAB, TIGAR, TIMM50, TIMP1, TINAG, TINF2, TIPARP, TJP2, TLCD5, TLL2, TLN2, TLR1, TLR3, TLR4, TLR8, TM2D2, TM2D3, TMA16, TMBIM1, TMC4, TMCO5A, TMEM108, TMEM116, TMEM120A, TMEM123, TMEM129, TMEM132E, TMEM144, TMEM150B, TMEM154, TMEM171, TMEM176B, TMEM201, TMEM236, TMEM242, TMEM247, TMEM26, TMEM268, TMEM45B, TMEM52B, TMEM62, TMEM63A, TMEM63C, TMEM67, TMEM70, TMEM71, TMEM81, TMEM87B, TMEM88, TMEM9B, TMF1, TMPRSS11D, TMPRSS11E, TMPRSS12, TMPRSS13, TMPRSS4, TMPRSS6, TMPRSS7, TMTC4, TNC, TNFRSF1A, TNFRSF1B, TNFRSF25, TNFRSF4, TNFSF14, TNIP2, TNIP3, TNK1, TNN, TNR, TNRC18, TNRC6C, TNS1, TNS3, TOGARAM1, TONSL, TOP3A, TOP3B, TOP6BL, TOPAZ1, TOPBP1, TOR1AIP2, TP53, TP53BP1, TP53TG5, TPCN2, TPI1, TPX2, TRAF2, TRAF3IP3, TRAF5, TRANK1, TRAPPC11, TRAPPC12, TRAPPC8, TRARG1, TRAT1, TREML1, TREML2, TREX2, TRIB1, TRIM25, TRIM29, TRIM45, TRIM55, TRIM58, TRIM65, TRIM66, TRIP6, TRMT44, TROAP, TRPM4, TRPM6, TRPV5, TRPV6, TSC2, TSGA10IP, TSHZ2, TSHZ3, TSLIG3C, TSNAXIP1, TSPAN17, TSPOAP1, TSPYL1, TTBK1, TTC17, TTC21B, TTC23, TTC28, TTC38, TTC4, TTC6, TTC7A, TTF1, TTF2, TTI1, TTL, TTLL1, TTLL5, TUBB1, TUBGCP6, TULP4, TUT4, TUT7, TXK, TXLNA, TXNRD1, TXNRD2, TYK2, TYRO3, UBA1, UBAC1, UBE2G2, UBE2J1, UBE2U, UBE3D, UBXN10, UBXN11, UBXN2A, UCK1, UMODL1, UNC13C, UNC45A, UNC5CL, UNC79, UPF3A, UPK3A, UPRT, URB1, URGCP, UROD, USF3, USHBP1, USP1, USP10, USP11, USP36, USP42, USP43, USP44, USP5, USP6NL, USPL1, UTP6, UVRAG, UVSSA, VCAN, VDR, VEGFD, VGLL1, VIL1, VILL, VIPR1, VIPR2, VPS13A, VPS13C, VPS35, VPS9D1, VRK2, VRK3, VSIG1, VSTM4, VTCN1, VTN, VWA7, VWF, WASF2, WASL, WDCP, WDFY4, WDHD1, WDR11, WDR25, WDR36, WDR62, WDR7, WDR72, WDR73, WDR90, WDR97, WFDC2, WNK1, WNK2, WNK3, WNK4, WRAP53, WRN, WWC2, XCR1, XPC, XPNPEP1, XPNPEP3, XPR1, XRCC1, XRCC5, XRRA1, YDJC, YIF1B, YJEFN3, YTHDF1, ZAR1L, ZBBX, ZBED8, ZBTB24, ZBTB49, ZC2HC1C, ZC3H13, ZC3H3, ZC3H6, ZC3H8, ZC3HAV1, ZCCHC4, ZCCHC7, ZCWPW1, ZEB1, ZFAND4, ZFAT, ZFC3H1, ZFYVE26, ZFYVE28, ZHX3, ZMAT1, ZMIZ1, ZMYND15, ZNF142, ZNF180, ZNF219, ZNF235, ZNF263, ZNF275, ZNF280D, ZNF292, ZNF316, ZNF318, ZNF358, ZNF366, ZNF394, ZNF398, ZNF407, ZNF428, ZNF438, ZNF445, ZNF473, ZNF483, ZNF512B, ZNF516, ZNF518A, ZNF526, ZNF541, ZNF574, ZNF622, ZNF638, ZNF646, ZNF667, ZNF692, ZNF699, ZNF746, ZNF777, ZNF791, ZNF804A, ZNF804B, ZNF831, ZNFX1, ZNHIT2, ZP2, ZPBP, ZSCAN20, ZSCAN25, ZSCAN29, ZSWIM3, ZYX
Column: mmc14.xlsx-Table_S13-Table_S13_Divergent_sites_in_nonhearing_genes_between_toothed_whales_and_different_ancestral_branches_of_bats_across_116_mammals_Related_to_Figure_1
Caption: whales and different ancestral branches of bats across 116 mammals, related to Figure 1, **Table S13. Divergent sites in nonhearing genes between toothed whales and different ancestral branches of bats across 116 mammals, related to Figure 1**  Table S13. Divergent sites in nonhearing genes between toothed whales and different ancestral branches of bats across 116 mammals, related to Figure 1

Paper: PMC8980745 (part 29 of 35)
